Paper: PMC13578702
Gene lists read by software from the paper's tables and supplementary files (Rummagene). Names were converted to human gene symbols, whatever the organism studied; row order is not kept.

Column: 41398_2026_4292_MOESM3_ESM.xlsx-Table_S2_PLS_res_005-Table_S2_879_genes_constituted_the_regional_changes_in_FWF_gene_list_in_AD_participants
Genes (820): MEST, GJC2, JPT2, ALKAL1, PTCRA, LCOR, CBL, IP6K3, TMEM37, PLP1, CTRL, FANCE, CORO1B, LALBA, ANKS1B, MED30, ELOVL7, HOMER3, RETN, MAG, TNFSF9, TNS1, NRM, FBXL18, MICALL1, PDIA4, GALNT15, RIOK3, CCDC6, ENTREP2, PLIN3, RCN1, BARX1, RNF122, CCDC82, EIF2B1, LCE3A, NHS, ERLN, RPA1, SGF29, PIGM, SLC25A28, ZBED3, CEP126, EDN3, SEBOX, IPMK, ATP23, KRTAP10-1, CATSPERE, SATL1, DCC, TCP11L2, ENPP2, ZNF205, FSCN2, OSGEP, FOXA3, NEBL, SCO1, AZGP1, LPIN3, PIEZO2, CNPY1, VGLL3, HOPX, TINF2, RBP7, MRPL48, STAT2, SAMD14, BACE1, ASIC4, ECI1, NAA25, NCBP3, ACKR5, SEPHS1, ADGRE5, INSM1, LIMD2, C4BPB, GIT1, RBP2, OBSCN, CNN2, SERTAD1, TSPAN8, SH2D6, ZSCAN22, EIF4B, PLEKHG6, SUSD6, CLDND1, PSD, SPOCK3, DTX2, EARS2, MAP2, PRIMA1, GSTZ1, SLC25A13, F12, ABCD4, ZNF24, VARS1, HIGD2B, MYLK, TTC8, CCR7, CARNS1, FEZ1, S1PR5, SPTBN2, BHLHE41, KRTAP5-5, GSR, COX6B2, RDH16, ENTPD7, DOCK4, CHD1L, KRTAP10-5, SLC1A7, SLC16A1, CLDN14, SPSB1, H3C2, NEURL1, CASKIN1, NIPAL1, HPF1, SLC44A1, SEH1L, GJA8, LBR, PXN, DYNLT2, ITPRIP, CLDN5, AP1S1, AKAP17A, FNTA, TCF20, BORCS8-MEF2B, PLPP1, CARM1, NHEJ1, H3-4, ITGA2, PANX1, YAE1, USP54, NEUROD6, WFDC8, SLC35D2, RHOG, KRTAP10-8, SHROOM4, TTC32, ANXA1, CA14, DPP6, PLEKHH2, CENPQ, ANO7, RBCK1, LRRC58, LDLRAP1, CAPZA2, ENO4, IFNGR1, LPAR2, ZEB1, MFSD6L, LLGL2, MRPS5, PCNX1, ANKRD13A, BMP10, SNRNP48, FBXO7, EHD1, INTS13, ADAM17, CDH26, SCT, TSEN15, CD2, KEAP1, DCLK2, CTDP1, NPY4R, SF3B1, PRKN, SHB, TMC6, WSB1, SIX3, OCLN, PADI2, ANKRD53, PXK, ZNF681, DAZAP2, TGIF1, KRTAP5-7, LDLRAD4, MAP6D1, DGKZ, SAMD8, CREB3L4, SPI1, AKAP13, ACTR3, SEMA6B, APBA1, CACNA1E, GAA, HPN, CNTN2, PLAUR, OLFM2, KRTAP10-2, ZAN, TMCC3, H3C1, KRTAP6-2, QSOX1, RITA1, C18orf54, OSBPL9, LGR5, SPAG8, TRMT13, TLE1, DPYSL5, SMCO3, NKX2-6, PTPN9, GUCA2A, TASOR, PIGK, SLC31A2, OR3A1, CYP27A1, PRDM6, LAMP1, FAM178B, CNKSR3, SNX9, OSBPL2, PCSK6, MPPED2, ADAMTS4, PIK3IP1, PRAC1, TAS2R20, RGS14, PTPRH, PRLH, MARK4, ASTN2, TMCO6, LRP2, NASP, CERS2, CEBPD, CLVS1, RIOK2, LRRC61, F2R, RNF151, KYAT3, SDS, POLG2, EVX1, CCAR1, DUT, CHI3L1, FMO5, PLG, LTV1, PHTF2, TMEM125, UHRF1, GIPR, MTIF3, TF, ZNF684, PARP4, KRT9, CXCR3, HSD17B4, LGALS4, HOXD1, SACK1E, LRRK1, CNOT12, SCNN1D, KRTAP21-1, NINJ2, ABHD5, IL11RA, RARS2, SCGB2B2, USP22, KMT5C, ANKK1, KRTAP20-2, GOLGA4, SULT2B1, HTR3C, MICU2, TNPO2, CARD19, CCR9, FNBP4, MANBA, PHOSPHO1, MYO7A, CDH8, APIP, POLD1, MCMBP, CLDN11, FCN3, MMP15, ZNHIT2, ENTPD5, KDM5A, LEAP2, SGCE, KLK3, PARP16, ANLN, TXLNB, FAM107B, RNF130, BRAT1, KRTAP12-4, CRYAB, ADGRB1, CD300C, PROKR1, DLL1, FA2H, HBEGF, SPEM2, IRGC, ANP32A, WFIKKN2, KRTAP5-6, BTBD16, DIP2A, NUP54, ZNF160, CRYBG3, KIF3C, ST18, SESTD1, ARMCX2, NOL9, IL27RA, GPR62, KRT15, UGT8, THRB, HSPA1A, FOXE3, USP46, MITF, H2AX, ASS1, ZNF469, IST1, NOP53, NUDT21, ERAP1, SHARPIN, DYNC1I2, FAM199X, EHD4, ZBTB18, NRN1L, IGSF23, TMEM140, BBX, UNC5B, ENO3, POLH, HEY1, FOS, FASTKD2, IL17RC, TFEB, GRPR, SLC13A3, ENTPD2, ESRP2, DENND6A, DLG4, KCNH8, SLC5A2, C7, LPL, TTLL5, RCL1, ZNF184, LRP3, PLPP2, C19orf38, SLC1A5, GUSB, KRTAP6-3, PLVAP, PFKFB4, TMEM165, PGBD1, CRCT1, PACC1, SPP1, ABHD2, MINDY1, NPTX2, SLC25A29, CYFIP2, SF1, CHST13, SLC4A2, NDUFA5, SHC4, MBOAT1, STAMBP, CDKN1B, WASHC4, TNFRSF10A, SLAIN1, ERMN, CTRC, SCGB2A2, DMBT1, PPP1R14A, RIMS1, C1orf210, TBC1D2, BRD4, PIP4K2A, GLYCTK, GLA, TTC27, UPF3A, SLC23A3, NUP50, HOMER2, C21orf91, VPS13C, KCNJ2, RDX, TRAFD1, CDC73, SNRNP70, MAPKAP1, GPRASP3, PCM1, MYBL1, FAR1, PLOD3, EPHA6, ADAMTSL5, ADSS1, TCL1B, MYO1D, CCNE2, XPC, RNASE13, LAMP5, UGT2B10, SLC10A3, KCNK5, GSN, LTBP3, RNF13, KDM5D, CC2D1B, ELOVL1, RAB11FIP1, ARL6, CD37, MUC3A, ZNF384, LRATD2, ITGA11, ERFE, YDJC, NFASC, VIP, SLC2A8, AGFG1, USH1C, C8orf74, TP53TG5, CNIH2, MEA1, DNAL1, GK5, DEFB115, ZNFX1, CCL21, DDR2, SLC5A11, LCE2C, NIPAL3, LCE1F, XRCC3, MMP9, CD209, KIF26A, AAR2, PIGT, RFK, MUC2, CAVIN1, ETV3, RAN, RTL5, FAM20B, GRK5, SNAPC1, TTC36, STARD9, BEST3, GYG2, PRXL2B, DDX39A, DGKD, PRR15L, NKX6-1, TOR1A, ZNF391, CDK5RAP3, CYTH1, RBPJ, ZEB2, PCBP1, FAM222A, TXNRD3, ZC3H11A, PVRIG, OR2A2, ARHGEF1, HSPA2, PTPRO, CHADL, REEP3, TMEM91, HUS1B, UBXN7, PI16, SELENOP, APBA3, CD8A, DTNB, PPWD1, TMEM87A, STX8, GPR37, FAM163A, KCNQ3, CABP4, ZSCAN10, PMFBP1, CORT, ANKRD33, FUT5, KRTAP10-3, DICER1, LONRF2, BMP1, TECR, FOSL1, QDPR, CCDC30, GALP, INPP4B, AURKB, SEPTIN12, PLCXD3, RGS3, MLLT3, UPF1, SLC52A3, TAP1, TOB1, KIT, C3orf70, ARHGEF12, DEFB1, SYPL1, LDB3, GCN1, NMUR1, BAMBI, PRDM8, CCDC141, PLEKHH1, CDA, PTPN3, MYRIP, TAFA5, MSX1, TBC1D12, TTLL13, DMRT2, HCCS, PWWP2B, ACKR2, SLC45A3, FAM234A, STK11IP, PALS1, EDIL3, MUL1, GRM8, CCDC88C, SLC22A3, NDE1, MAP3K20, TNFRSF8, HLA-DOB, SERINC5, YJU2B, PCIF1, WIPF1, SAMD10, ENPP6, CPN2, TMEM63A, FGFR2, DIABLO, ALDH1L2, SLC6A3, BORCS6, NFAM1, PLPPR5, KATNA1, CCR3, TCF15, KCTD3, RIMBP2, CDCA7L, PRR5L, PPP1R9B, ILDR1, MSH6, NEK8, KDSR, PLD1, CDK18, ATP11A, PCBP4, H3Y1, SLC12A9, SLC2A1, GPIHBP1, ANGPTL2, GLP2R, ZER1, PIGN, NKD1, NUFIP2, DMRTC2, PDIA2, SGMS1, OR10A2, SEMA4D, LAS1L, SPATA25, MAT2A, LRRC63, IRF2, CD300LB, SEPTIN10, CD3E, PRAMEF20, CDHR2, HTR4, KRTAP5-3, DIP2B, RCAN3, HECTD4, PDE3B, DIAPH2, TSPAN15, SGK2, POU2AF1, DNM2, RAB14, GGN, TRIM72, POLR1F, PLA2G5, ABCG8, RAMP2, KCNB2, IGFLR1, CBLN4, MON2, KRTAP2-3, VAC14, FPGT, GJB1, OR52N2, NOTCH4, CILK1, SLC26A8, NKX2-2, PRR7, HACL2, FAM133B, SYNGR2, RASGRP3, MYO9B, GARNL3, PLA2G2D, CAPN3, INPP1, NT5DC1, CLEC18B, PCDHGC5, POGLUT2, KLK6, TRIM59, LIPT1, SLC25A33, RNH1, PRR11, PTGER1, ZNF345, SYNPO2L, CGAS, LRRC2, RANBP3, TTPAL, TSPO2, GAL3ST1, SH3PXD2A, OCIAD1, PRRG3, PRKCQ, FIMP1, ADAMTS2, HS3ST5, KBTBD13, JAG1, SIAH2, ISM2, OSGEPL1, SFTPC, TMEM144, TNNI1, PARVB, A3GALT2, C2orf80, GTPBP2, IQCJ, TJAP1, FOXN2, MYO1C, PLEKHG4, TKTL1, GPR12, LIPE, LSM8, G6PC1, GNL2, FAXDC2, ZNF276, C10orf95, PTDSS2, TARS3, PAGR1, SP6, PTCD3, AKT1S1, CBFA2T3, TTLL8, TAFA4, SOX8, TLCD3A, MTUS1, C11orf21, RNF24, ZNF708, LRR1, GRK6, ERMP1, LCE2D, MVP, GALNT5, TLL2, EFR3B, CTSV, RHBDL2, PRSS27, NRIP2, LOXL2, POLK, CTXND1, FAM180A, NPC1, BOD1, RNF103, CDK5R1, UFSP1, IVNS1ABP, GCK, AZIN1, CYP4Z1
